Paper: PMC9886283 (part 50 of 238)
Gene lists read by software from the paper's tables and supplementary files (Rummagene). Names were converted to human gene symbols, whatever the organism studied; row order is not kept.

Column: Table1.XLSX-target_module_up_symbol-Unnamed_225
Caption: Click here for additional data file
Genes (2425): AAGAB AAK1 AARS1 ABCA1 ABCD3 ABCD4 ABCF1 ABCG4 ABHD2 ABHD3 ABHD4 ABHD6 ABHD8 ABRAXAS2 ACADL ACADM ACADSB ACAP2 ACBD3 ACKR4 ACLY ACOT11 ACOT13 ACOT7 ACOT9 ACP3 ACSF2 ACTA2 ACTL6B ACTMAP ACTN3 ACTR3B ACVR1 ADAM10 ADAM11 ADAM22 ADAM30 ADAMTSL4 ADAP1 ADAP2 ADAT1 ADCY3 ADGRB3 ADGRE5 ADGRG1 ADH5 ADISSP ADM2 ADO ADRB2 AFAP1 AFDN AFF4 AGER AGL AGO4 AGPAT4 AGPAT5 AGR2 AGRN AHDC1 AIDA AIF1 AIRIM AK1 AK2 AKAP5 AKAP7 ALDH18A1 ALDH3A1 ALDH3B1 ALG6 ALPK1 AMD1 AMDHD2 AMPD1 ANAPC1 ANAPC5 ANGPTL2 ANKFY1 ANKRA2 ANKRD12 ANKRD26 ANKRD46 ANKZF1 ANO10 ANO2 ANP32B ANPEP ANXA3 ANXA5 ANXA9 AOC2 AP2B1 AP3B2 AP4S1 AP5Z1 APC2 APEX2 APLP2 APOBR APOL2 APOL3 APOL6 APOM APP APTX AQP3 AQP4 AQP7 ARAP1 ARB2A ARCN1 ARF1 ARFIP2 ARGLU1 ARHGAP1 ARHGAP10 ARHGAP17 ARHGAP19 ARHGAP25 ARHGAP35 ARHGAP4 ARHGAP5 ARHGEF15 ARHGEF16 ARHGEF28 ARHGEF3 ARHGEF4 ARHGEF9 ARID4B ARID5B ARL14 ARL3 ARL4C ARL6IP1 ARL6IP5 ARMC1 ARMCX4 ARMCX6 ARPC1A ARPC3 ARRB2 ART4 ASB13 ASB7 ASB8 ASCC3 ASF1B ASNS ASNSD1 ASTE1 ASTN1 ASXL2 ATF2 ATF3 ATG13 ATG14 ATG2A ATG2B ATG4A ATIC ATOSB ATP10B ATP11B ATP13A1 ATP13A3 ATP2A2 ATP2B2 ATP2B3 ATP5F1A ATP5MC2 ATP6AP2 ATP6V0B ATP6V1C1 ATP6V1D ATP6V1E1 ATP6V1G1 ATPAF2 ATR ATXN1 ATXN10 AUP1 AURKA AURKB AUTS2 AVPI1 AVPR1A AXIN1 AXL AZIN1 B2M B3GAT1 B3GNT3 B4GALT3 B4GALT6 B4GAT1 BACE2 BAG4 BAG6 BAHD1 BAIAP2 BANK1 BAZ1A BCAM BCHE BCL7A BCL7C BCR BDH1 BECN1 BEST1 BET1 BHLHE40 BICD1 BICRAL BID BIN2 BIRC2 BIRC5 BLCAP BLM BLMH BLTP1 BLTP2 BLVRB BMP1 BMP2 BMP4 BMPR1A BNC2 BNIP3L BOP1 BPHL BRAP BRCA1 BRCA2 BRD3OS BRF2 BRINP1 BRPF1 BRSK2 BRWD1 BSPRY BTBD1 BTBD8 BTG3 BTN2A1 BUB1 BUB1B BUB3 BUD23 BYSL BZW1 BZW2 C10orf95 C11orf24 C1orf159 C1orf174 C1orf35 C2CD2 C2CD3 C2CD5 C2orf68 C2orf72 C3 C5AR1 C6orf62 CA14 CA4 CAB39 CAB39L CACNA1C CACNA1H CACNB3 CACNG2 CADM1 CADM3 CADPS2 CALB2 CALCOCO1 CALHM2 CALM3 CALU CALY CAMK1D CAMK1G CAMK2B CAMK4 CAMKV CAMTA2 CAND1 CANT1 CAP1 CAPN11 CAPN2 CAPRIN1 CAPZA2 CARD10 CARD14 CARF CARHSP1 CARS1 CASP10 CASP2 CASS4 CBFA2T3 CBFB CBLB CBR1 CBX3 CBX5 CBX7 CCDC121 CCDC177 CCDC28A CCDC47 CCDC59 CCDC90B CCDC91 CCDC92 CCDC93 CCKBR CCL13 CCL18 CCL2 CCL4 CCN4 CCNA1 CCNA2 CCND1 CCNF CCNG1 CCNG2 CCP110 CCR2 CCR4 CCT3 CCT6A CCT7 CD163 CD180 CD300A CD300C CD302 CD320 CD46 CD53 CD68 CD74 CD84 CD86 CD93 CDA CDADC1 CDC23 CDC25B CDC27 CDC42EP1 CDC42EP2 CDC42SE1 CDC5L CDC6 CDCA4 CDCA8 CDH1 CDH2 CDIP1 CDK1 CDK14 CDK19 CDK20 CDK2AP2 CDK3 CDK4 CDK5R1 CDK6 CDKN1A CDKN2A CDKN3 CDS1 CDT1 CDV3 CEBPA CEBPD CEBPG CEMIP2 CEND1 CENPF CENPI CEP162 CEP170 CEP192 CEP70 CEP83 CERK CERT1 CES1 CFAP44 CFLAR CGGBP1 CGRRF1 CHAF1A CHD5 CHEK1 CHEK2 CHERP CHGB CHKB CHN1 CHP1 CHPF CHPT1 CHSY1 CHTOP CHUK CIAO3 CIAPIN1 CIDEA CILK1 CILP CIRBP CIRSR CKAP5 CKS1B CLBA1 CLCC1 CLCN4 CLDN15 CLDN5 CLDN8 CLEC10A CLEC16A CLIC2 CLIC3 CLIP2 CLK3 CLN3 CLN5 CLN8 CLP1 CLPB CLSTN1 CLTA CMAS CMC2 CNGA1 CNIH1 CNKSR1 CNN3 CNNM1 CNOT1 CNOT4 CNOT9 CNP CNPY3 CNR1 CNTN2 COA1 COASY COG5 COL14A1 COL17A1 COL5A3 COL6A1 COL7A1 COL8A2 COL9A1 COLQ COMMD3 COMMD4 COPB1 COPB2 COPS4 COPS7A COQ4 COQ8A CORO1B COX6B1 COXFA4 CPNE6 CPSF4 CPVL CRADD CREG1 CRELD2 CRIP1 CRK CRYBG2 CRYL1 CRYM CRYZ CSE1L CSF2 CSK CSNK1G1 CSNK2A2 CSRNP2 CSTA CTC1 CTNNAL1 CTNNB1 CTNS CTR9 CTSF CTSO CUEDC2 CUL7 CUL9 CUTC CUX2 CXADR CXCL10 CXCL12 CXCL9 CXCR4 CXCR6 CYB561 CYB5R1 CYB5R2 CYP27A1 CYP2D6 CYP46A1 CYP4F12 CYTH1 CYTH2 CYTH3 DAB2 DAG1 DAP3 DBF4 DBR1 DBT DCAF11 DCAF16 DCAF4 DCHS1 DCLK2 DCPH1 DCTN2 DCTN3 DCUN1D2 DCXR DDB2 DDIT4 DDR1 DDX23 DDX42 DDX46 DDX49 DDX5 DDX60 DELE1 DENND2B DENND2D DENND4A DENR DERL1 DFFB DGCR2 DGKA DGKG DGKI DGUOK DHRS3 DHRS9 DHX15 DHX29 DHX34 DIDO1 DIMT1 DIPK2B DKC1 DKK1 DLGAP5 DMD DMPK DMTF1 DMXL2 DNAAF2 DNAH17 DNAH6 DNAI4 DNAJA1 DNAJB5 DNAJB9 DNAJC1 DNAJC11 DNAJC16 DNAJC22 DNAJC28 DNAJC9 DNM3 DNTTIP2 DOCK2 DOK5 DOLK DONSON DOP1A DOP1B DPAGT1 DPP3 DPP8 DPY19L1 DR1 DRAP1 DRC11 DRC3 DRICH1 DSC1 DSG2 DSTN DUSP11 DUSP3 DUSP4 DYNC1LI1 DYNC1LI2 DYRK1A DYRK3 DZIP3 E2F6 EBP ECD ECH1 ECHS1 ECI2 EDC3 EDEM1 EEF1A1 EEF1D EFCAB14 EFHD2 EFR3A EFR3B EGF EGFL6 EGFL7 EHD1 EHD4 EIF1AX EIF2AK3 EIF2B3 EIF2B5 EIF3F EIF3K EIF4A1 EIF4A3 EIF4EBP2 EIPR1 ELAVL1 ELAVL3 ELAVL4 ELK3 ELMO1 ELOA ELOVL4 ELP1 ELP4 ELP5 EMC1 EMC9 EMILIN1 EML3 EMP3 EMSY ENC1 ENO3 ENPP4 EPB41L2 EPCAM EPHA1 EPHA2 EPHA3 EPHA5 EPN3 EPPK1 EPRS1 EPS8L1 EPS8L2 ERAP2 ERBB4 ERC1 ERLIN1 ERMP1 ERN1 ERO1A ERP29 ERP44 ESPL1 ESRRG ETFA ETHE1 ETNPPL ETV3 ETV6 EVL EXOC7 EXOSC7 EXPH5 EXTL1 EZH1 EZH2 F10 FAF1 FAIM FAM110D FAM111A FAM13A FAM20B FAM216A FAM222B FAM234B FAM3A FAM50B FAM53B FANCC FANCL FARP1 FAS FASTK FASTKD5 FAT1 FAU FBXL14 FBXO11 FBXO2 FBXO38 FBXW11 FCER1A FCGR2A FCGR2B FCMR FDXR FEN1 FFAR3 FGD1 FHL2 FHL3 FHOD3 FICD FIG4 FKBP2 FKTN FLII FLNB FLRT3 FLT1 FLT4 FMO3 FNDC4 FNTA FOLR2 FOLR3 FOS FOSL2 FOXC2 FOXE1 FOXJ3 FOXN1 FOXN3 FOXO3 FOXO4 FPGT FPR1 FPR3 FRG1 FRMPD4 FRY FRZB FSD1 FSTL3 FUBP1 FUT1 FXYD3 FZD10 FZD3 FZD7 G3BP1 GAA GABARAPL2 GABBR2 GABPB1 GABRA2 GABRA3 GABRB1 GABRD GABRG2 GAD1 GAD2 GAGE1 GAL GALC GALE GALK2 GARRE1 GAS6 GATA3 GATA4 GATD3 GBX2 GCDH GCFC2 GCK GCN1 GDE1 GDPD5 GEMIN2 GET1 GFOD1 GGA3 GGH GHITM GHR GINS3 GJC1 GLG1 GLI2 GLRX GLT8D2 GMPPA GNA13 GNA15 GNAI1 GNAQ GNB5 GNL3 GNL3L GNLY GNPTAB GNRH1 GOLPH3 GOLT1B GORASP2 GPATCH2L GPD1L GPKOW GPN1 GPN2 GPNMB GPR137 GPR143 GPR153 GPR157 GPR161 GPR162 GPR176 GPR63 GPR85 GPRASP1 GPRASP3 GPRC5A GPRC5B GPS1 GPSM2 GRAMD1C GREM1 GRIA1 GRIN1 GRIN2C GRINA GRM5 GRN GRTP1 GSK3B GSPT1 GSTA3 GSTM3 GSTM4 GSTO1 GSTP1 GTPBP2 GTPBP4 GTPBP8 GULP1 H1-10 H1-2 H2AC18 H2AZ2 H2BC11 H2BC12 H2BC21 H2BC9 HABP4 HADHA HAPLN1 HAUS4 HBEGF HBP1 HDAC2 HDAC6 HDLBP HECTD3 HECTD4 HELLS HEMK2 HERC4 HERC6 HERPUD1 HIBCH HIC2 HIF3A HIP1R HIPK1 HK1 HLA-DMB HLA-DRA HLA-E HLX HMG20A HMGA2 HMGCR HMGCS1 HMGN3 HMGN5 HMGXB4 HMMR HMOX1 HMOX2 HNRNPA2B1 HNRNPA3 HNRNPD HNRNPR HNRNPU HNRNPUL1 HOMER1 HOMER2 HOPX HOXA1 HOXA5 HOXA6 HOXC5 HOXD9 HPF1 HPGDS HPRT1 HPS1 HPSE HROB HS2ST1 HS3ST3A1 HS6ST1 HSD11B1 HSD11B2 HSD17B14 HSD17B3 HSD17B4 HSP90AA1 HSPA1A HSPA4 HSPA6 HSPB1 HSPB3 HSPBP1 HSPD1 HSPH1 HTR1E HYAL2 HYOU1 IARS2 ICAM1 ICAM3 ICMT ICOSLG ID2 IDE IDI1 IDS IDUA IER3 IFIT2 IFITM1 IFNAR1 IFRD1 IFRD2 IFT20 IFT38 IGBP1 IGF1 IGF2R IGFBP5 IGHMBP2 IGSF6 IKBKB IKBKE IKZF1 IKZF2 IL10 IL11 IL13RA1 IL1A IL1B IL1R2 IL1RAP IL21R IL33 IL33R IL4R IL6 ILF2 ILRUN IMP3 IMPA1 IMPA2 ING3 INPP4B INPP5D INPP5E INPP5K INPPL1 INSIG1 INTS3 IPO13 IPO9 IQCK IQSEC2 IRF3 IRF9 ISG20 ITCH ITGA10 ITGA2 ITGA6 ITGAM ITGAX ITM2B ITPKA ITPKC IZUMO4 JADE1 JADE2 JCAD JCHAIN JHY JMJD4 JMJD6 JOSD1 JPH2 JPT1 JTB JUN JUNB JUND KANK2 KANSL1L KANSL2 KATNBL1 KCMF1 KCNA1 KCNC1 KCNC4 KCNIP1 KCNIP2 KCNJ10 KCNJ3 KCNJ6 KCNJ9 KCNK1 KCNK15 KCNMB1 KCTD13 KCTD17 KCTD2 KCTD5 KDM1A KDM2A KDM4B KDM5A KDM5B KDM5C KDM6B KDR KDSR KERA KHDC4 KHDRBS1 KIAA0753 KIAA1549L KIF11 KIF17 KIF18A KIF1A KIF20A KIT KLC1 KLF3 KLF4 KLHDC2 KLHL20 KLHL26 KLHL4 KLHL9 KLK10 KLRB1 KNOP1 KNTC1 KPNA5 KPNA6 KPNB1 KREMEN2 KRT10 KRT32 KRT37 KTN1 LAGE3 LAMA3 LAMB1 LAMP1 LAMP2 LAMP3 LAMTOR3 LAPTM4A LARP4 LARP6 LAT2 LATS1 LBR LCMT1 LCOR LCP1 LDB1 LDOC1 LEPR LEPROT LGALS3BP LGALS9 LGMN LIG1 LIMA1 LIMCH1 LIMK1 LIMS2 LLGL1 LMNA LMNB1 LMOD1 LNPEP LONRF3 LOXL1 LPAR2 LPAR3 LPAR6 LPIN1 LPIN2 LPL LRCH3 LRIG2 LRP10 LRP5 LRPAP1 LRPPRC LRRC17 LRRC2 LRRC8D LRRC8E LRRK1 LSM2 LSM4 LSM5 LSM6 LSP1 LSR LSS LTBR LTF LUC7L3 LUZP2 LXN LY6D LYN LYRM1 M6PR MACO1 MAD1L1 MAD2L1 MADD MAFG MAGI2 MAK MAMLD1 MAN1C1 MAN2B1 MAN2B2 MAN2C1 MANBA MANF MAP1A MAP1LC3B MAP2 MAP2K3 MAP2K5 MAP3K13 MAP3K4 MAP3K5 MAP3K7 MAP3K7CL MAP3K8 MAP4K2 MAP4K3 MAP7D3 MAPK11 MAPK14 MAPK3 MAPK8IP1 MAPK8IP3 MAPKAPK2 MAPRE2 MARCKSL1 MARK1 MARK4 MAU2 MAZ MBD1 MBTPS1 MCC MCCC1 MCCC2 MCF2 MCM10 MCMBP MCOLN1 MCTS1 MCUB MDFIC MDH1 MDM4 ME1 ME2 MED17 MED22 MEF2C MEGF8 MEIS2 MELK MEST MET METTL17 METTL4 MFGE8 MGA MGAT2 MGAT3 MGAT4C MGLL MICA MICU2 MID1IP1 MIF MILR1 MINDY1 MINDY2 MIS18A MLEC MLH3 MLYCD MMP1 MMP2 MMP24 MMP9 MNAT1 MNX1 MOB3B MOCS1 MOK MORC3 MOSPD1 MPDZ MPHOSPH10 MPHOSPH6 MPHOSPH9 MPPE1 MPRIP MPZ MREG MRM3 MRNIP MRPL17 MRPL23 MRPL3 MRPL33 MRPL35 MRPL39 MRPL42 MRPL57 MRPS22 MRPS28 MRPS33 MRPS34 MRPS35 MRS2 MS4A2 MSL1 MSRA MSRB2 MTCH2 MTCL2 MTERF4 MTF2 MTFR1 MTHFD2 MTHFS MTHFSD MTIF2 MTMR9 MTNAP1 MTOR MTPAP MTRF1 MTSS2 MX1 MYCBP MYCBP2 MYDGF MYH11 MYL5 MYNN MYO6 MYRIP MYT1 MZF1 N4BP3 NAA15 NAAA NADSYN1 NAGK NALF2 NAP1L1 NARS2 NAT1 NAT10 NAV2 NBL1 NBN NBPF10 NBR1 NCAM1 NCAPD3 NCAPG NCAPG2 NCAPH NCBP1 NCBP3 NCOA2 NCSTN NDRG4 NDUFB3 NDUFS1 NDUFV2 NEFH NEIL1 NEK4 NELFB NELFE NET1 NEU3 NEUROD2 NF1 NF2 NFATC3 NFATC4 NFIC NFIX NFKB2 NFKBIB NFKBIE NFU1 NHERF2 NHLH1 NHLRC2 NINL NIPA2 NIPSNAP1 NIT2 NKIRAS2 NMB NME4 NME7 NMT1 NNT NOCT NOL12 NOLC1 NOS3 NOTCH1 NOTCH4 NOVA2 NPC1 NPEPPS NPM1 NPR2 NPR3 NPY NR0B2 NR1D2 NR1H2 NR2F2 NRBP1 NRCAM NRG1 NRGN NSD3 NTRK2 NTSR2 NUAK1 NUCB2 NUCKS1 NUMB NUP160 NUP62 NUP85 NUP88 NUP98 NUPR1 NXF1 NXPE3 NXPH3 NXPH4 NXT1 OAS1 OBI1 ODR4 OLA1 OLAH OMD OPCML OPRL1 OR10H3 OR12D2 OR12D3 ORAI3 ORC1 ORC2 ORM1 OSBP2 OSBPL2 OSER1 OSGIN1 OSMR OVOL1 OXLD1 OXSR1 OXTR P2RX4 P2RX7 P3H3 P4HB P4HTM PACC1 PACS1 PACS2 PACSIN3 PAFAH1B3 PAFAH2 PAIP2B PAK3 PAK4 PAK6 PALM PALMD PANK3 PAOX PAPPA PARD3 PARD6A PARP1 PARP12 PARP16 PARP2 PARP4 PAXBP1 PBK PBX3 PBXIP1 PCBD1 PCDHB6 PCGF2 PCID2 PCLO PCMT1 PCMTD2 PCNP PCNX1 PCSK1 PCSK2 PCSK7 PCYOX1L PDCD1LG2 PDCD6 PDCL PDE1B PDGFA PDIA6 PDK2 PDLIM2 PDLIM3 PDPN PDSS1 PDXDC1 PDZRN3 PDZRN4 PEA15 PECR PELI1 PEMT PEX10 PEX11A PEX5L PFAS PFKL PGAM1 PGAP1 PGAP4 PGAP6 PGF PGRMC1 PHB1 PHF3 PHKB PHKG1 PHKG2 PHLDA3 PHLPP1 PHLPP2 PI4K2A PI4KA PIGB PIGC PIGK PIGN PIGV PIK3C3 PIK3IP1 PIK3R3 PIN1 PIP4K2B PIR PKD1 PKM PKN1 PKN2 PKNOX2 PLAAT4 PLAC8 PLAG1 PLAT PLAU PLAUR PLCB3 PLCH2 PLEKHA6 PLEKHF2 PLEKHJ1 PLEKHO2 PLK1 PLLP PLP1 PLP2 PLXNB2 PLXNC1 PMF1 PNKP PNMA1 PNMA8A PNMT PNO1 PNP PNPO PNRC1 POFUT2 POGK POGLUT2 POLA1 POLA2 POLDIP2 POLE2 POLE3 POLI POLM POLR1D POLR1F POLR2D POLR2F POLR2K POLR2L POLR3D POLR3E POLR3G POLR3K PON2 POP4 POSTN PPA1 PPA2 PPARA PPARD PPARG PPCDC PPIH PPM1D PPOX PPP1CA PPP1CC PPP1R10 PPP1R11 PPP1R12B PPP1R13B PPP1R14B PPP1R15A PPP1R2 PPP1R3C PPP1R9A PPP2CA PPP2CB PPP2R1A PPP2R3C PPP2R5B PPP3CB PPP4R2 PRAMEF10 PRC1 PRDM1 PRDM2 PRDX4 PREPL PRICKLE3 PRKAB1 PRKAG1 PRKCA PRKCG PRKCH PRKCQ PRKN PRKX PRLR PRMT1 PRMT2 PRMT5 PROS1 PROZ PRPF18 PRPF19 PRPF6 PRPH2 PRPS2 PRR14 PRRC1 PRRC2B PRUNE1 PSIP1 PSMA3 PSMA4 PSMB3 PSMB7 PSMC1 PSMC2 PSMC3 PSMC5 PSMC6 PSMD1 PSMD10 PSMD14 PSMD3 PSMD7 PSMD9 PSME1 PSME2 PSMF1 PSMG1 PTAFR PTCD3 PTCH2 PTER PTGER4 PTGES PTGFR PTGIR PTK2B PTK6 PTMA PTMS PTP4A1 PTP4A2 PTPN1 PTPN11 PTPN13 PTPN3 PTPRH PTTG1 PUDP PURA PVALB PVR PXMP2 PXN PYCARD PYCR1 PYGM QRICH1 QRSL1 QSER1 QSOX1 R3HCC1L RAB11FIP1 RAB11FIP2 RAB14 RAB1A RAB21 RAB22A RAB25 RAB27A RAB31 RAB35 RAB3A RAB3D RAB4A RAB4B RAB5IF RAB7A RAB8A RABEPK RABIF RAD50 RAD51 RAD51AP1 RAD52 RAD9A RAE1 RALB RALGAPA1 RANBP10 RANBP17 RAP1A RARRES1 RASA2 RASAL2 RASL10A RASL11B RASL12 RASSF1 RASSF2 RBBP5 RBFOX2 RBM14 RBM28 RBM34 RBM39 RBM41 RBM47 RBM5 RBM8A RBMX RBMX2 RC3H2 RCC1L RCN1 RCN2 RDH14 REEP1 REEP4 REEP5 REL RELB RFK RFX3 RGL2 RGS6 RHBDL1 RHOA RHOC RHOH RIC3 RIMS1 RIOK2 RIT1 RIT2 RITA1 RMDN1 RNASEH2A RNASEL RND2 RNF10 RNF11 RNF13 RNF144A RNF25 RNF31 RO60 ROBO4 ROGDI ROM1 RPA1 RPA3 RPH3A RPH3AL RPIA RPL14 RPL15 RPL18 RPL27 RPL29 RPL31 RPL32 RPL34 RPL36AL RPL37 RPP14 RPP30 RPP38 RPS13 RPS15A RPS23 RPS27 RPS3 RPS5 RPS6KA6 RPS8 RPSA RRAD RRAGA RRAS RRM1 RRM2 RRP7A RRP8 RRS1 RSAD1 RSAD2 RSF1 RSL1D1 RSRC2 RTF2 RTL8C RTN1 RTN3 RUBCN RUVBL1 RWDD2B RXYLT1 S100A10 S100A13 S100A5 S1PR4 SACK1E SACS SAMD4B SAP130 SAP18 SAP30L SAR1B SARDH SASH1 SATB1 SATB2 SAV1 SBSPON SCAF8 SCAPER SCCPDH SCD SCLY SCN3B SCN4A SCNN1D SCP2 SCRIB SCRN3 SCYL3 SDCBP SDHB SDR39U1 SEC11A SEC13 SEC23IP SEC24B SEC24D SEC61A1 SEC61A2 SEC61G SEC62 SECISBP2 SEL1L SELENOP SELENOT SELL SELP SEMA3A SEMA3C SEMA3F SEMA6B SEMA6D SENP7 SEPHS1 SERBP1 SERPINB1 SERPINB6 SERTAD3 SETMAR SF3A1 SF3A3 SF3B2 SF3B3 SFRP5 SFT2D2 SFXN3 SGCB SGSH SGSM2 SGSM3 SGTA SH3BP5 SH3YL1 SHB SHC1 SHFL SHLD2 SHMT1 SHMT2 SHOX2 SIDT2 SIGMAR1 SINHCAF SIPA1L1 SIRT4 SIRT6 SIRT7 SIT1 SKA1 SKAP2 SKIC2 SKIC8 SKP1 SLC12A4 SLC14A1 SLC16A3 SLC19A1 SLC19A2 SLC1A4 SLC24A2 SLC24A3 SLC25A10 SLC25A13 SLC25A15 SLC25A16 SLC25A24 SLC25A46 SLC26A6 SLC27A2 SLC27A6 SLC2A6 SLC35A1 SLC35B1 SLC35E2B SLC35F6 SLC37A4 SLC38A10 SLC38A12 SLC38A7 SLC39A6 SLC44A4 SLC49A3 SLC4A1AP SLC4A3 SLC61A1 SLC7A1 SLC7A6 SLC8A1 SLC8A2 SLCO1A2 SLCO3A1 SLCO4A1 SLIRP SLIT3 SLTM SMARCA4 SMARCA5 SMARCAL1 SMARCB1 SMARCD2 SMARCE1 SMC3 SMIM7 SMPDL3A SMU1 SNAP25 SNCB SNCG SNF8 SNRK SNRNP25 SNRNP27 SNRNP70 SNRPA1 SNRPB SNRPD1 SNRPD3 SNRPE SNRPF SNTA1 SNW1 SNX11 SNX13 SNX16 SNX17 SNX19 SNX4 SOCS2 SOD2 SORD SOX13 SP1 SP110 SPA17 SPAG4 SPAG5 SPATA20 SPATA7 SPDEF SPDL1 SPINT1 SPOCK3 SPOP SPR SPRED2 SPRYD7 SPSB1 SPTBN4 SREBF1 SRF SRPK1 SRPRA SRPRB SRSF3 SRSF7 SSB SSBP1 SSBP2 SSH3 SSNA1 SSPN SSR1 SSRP1 ST14 ST3GAL5 ST7 ST8SIA1 ST8SIA3 STAB1 STAG2 STAP2 STAT2 STEEP1 STIMATE STK24 STK3 STMN4 STOM STT3A STX4 STXBP1 SUCLG2 SUGCT SUGP1 SULT1B1 SUMO3 SUN1 SUPT16H SUPT3H SUPT4H1 SUPT7L SURF2 SUSD4 SUV39H1 SUV39H2 SYK SYNDIG1 SYNGR1 SYNGR3 SYNJ1 SYNRG SYP SYT1 SYT5 TACC3 TADA3 TAF10 TAF1B TAF1C TAF4B TAF5L TAF6L TANC2 TARS1 TAS2R16 TASP1 TATDN2 TAX1BP1 TBC1D13 TBC1D17 TBC1D22A TBC1D31 TBC1D4 TBCC TBK1 TBL1XR1 TBP TBPL1 TBR1 TBX1 TBX6 TBXA2R TCEA1 TCEA2 TCERG1 TCN1 TCP1 TCTN1 TCTN3 TDG TDP1 TEAD3 TECR TERF2IP TERT TESK1 TEX14 TEX2 TEX264 TF TFCP2 TFF3 TFR2 TGFB3 THADA THAP1 THAP7 THBS2 THEM6 TIAM1 TICAM1 TIMM13 TIMM17A TIMM22 TIMM23 TIMP2 TINF2 TIPARP TIPRL TJAP1 TJP2 TLCD3A TLE1 TLN2 TLR3 TLR4 TLR6 TLR7 TM2D3 TMCC2 TMED1 TMED10 TMED2 TMEM106B TMEM109 TMEM11 TMEM121 TMEM126B TMEM147 TMEM151B TMEM165 TMEM168 TMEM184C TMEM185B TMEM223 TMEM243 TMEM33 TMEM35A TMEM39A TMEM43 TMEM45A TMLHE TMOD2 TMPO TMPRSS4 TMX1 TNC TNFRSF11A TNFSF14 TNFSF8 TNNI2 TNNT3 TOB1 TOLLIP TOM1 TOMM20 TOPBP1 TOPORS TOR1A TOR3A TP53BP1 TP53I3 TP63 TP73 TPGS2 TPM1 TPP1 TPRKB TPSB2 TPX2 TRA2B TRADD TRAF3IP3 TRAK2 TRANK1 TRAPPC10 TRIB3 TRIM13 TRIM15 TRIM28 TRIM33 TRIM46 TRIM62 TRMT1L TRNAU1AP TROAP TRPC6 TRPM1 TSC22D3 TSC22D4 TSEN2 TSG101 TSKS TSKU TSNAX TSPAN14 TSPAN6 TSPAN8 TSPOAP1 TSPYL1 TSPYL2 TSPYL4 TSPYL5 TSR1 TTC28 TTC39A TTC4 TTC9 TTLL1 TTLL7 TUBB2A TUBB4A TUBB4B TUBB6 TUBG1 TUBGCP2 TUFT1 TUT7 TXLNA TXNL4A TXNRD1 TYMP TYRO3 TYROBP TZMP1 U2SURP UAP1 UBA2 UBA52 UBA6 UBA7 UBAP2L UBE2A UBE2D2 UBE2E1 UBE2M UBE2V2 UBE3B UBIAD1 UBL4A UBQLN2 UBR2 UBR4 UBR5 UBR7 UBXN6 ULK2 UNC50 UNC5B UPP1 URM1 USO1 USP1 USP15 USP19 USP2 USP27X USP48 USP6NL USP7 UTP18 UTP6 VAC14 VAMP1 VAMP8 VAPA VAPB VAV3 VBP1 VCL VDAC2 VEGFB VEZF1 VILL VPS35 VPS53 VPS54 VPS72 VPS9D1 VSNL1 VWA1 VWA5A WASF1 WBP1L WDR1 WDR12 WDR19 WDR26 WDR43 WDR46 WDR47 WDR62 WDR7 WDTC1 WFDC1 WIF1 WIPI1 WNT11 WNT6 WNT7A WWC1 WWOX WWP1 XBP1 XPO1 XPOT XRCC5 YARS1 YLPM1 YPEL5 YTHDC2 YTHDF3 YWHAB YY1AP1 ZBED4 ZBED5 ZBTB14 ZBTB16 ZBTB24 ZBTB33 ZBTB7B ZC3H11A ZC3H13 ZC3H15 ZDHHC17 ZDHHC4 ZER1 ZFAND5 ZFP36 ZFP64 ZFPM2 ZFYVE26 ZKSCAN3 ZKSCAN8 ZMAT3 ZMAT4 ZMIZ1 ZMYM2 ZNF14 ZNF154 ZNF165 ZNF175 ZNF195 ZNF224 ZNF225 ZNF227 ZNF250 ZNF254 ZNF274 ZNF277 ZNF280D ZNF3 ZNF304 ZNF318 ZNF331 ZNF334 ZNF34 ZNF343 ZNF354A ZNF394 ZNF395 ZNF419 ZNF440 ZNF442 ZNF467 ZNF484 ZNF500 ZNF532 ZNF550 ZNF589 ZNF609 ZNF623 ZNF672 ZNF696 ZNF7 ZNF706 ZNF74 ZNF75D ZNF79 ZNF83 ZNHIT2 ZNHIT3 ZSCAN18 ZSCAN5A ZSCAN9 ZSWIM8 ZWINT ZYX
